Paper: PMC8962202
Gene lists read by software from the paper's tables and supplementary files (Rummagene). Names were converted to human gene symbols, whatever the organism studied; row order is not kept.

Column: Table2.XLSX-HL-60_30min-Differentially_modulated_proteome_in_HL-60_cells_treated_with_CIGB-300_peptide_during_30_min_respect_to_non-treated_cells_p-value_0_05_and_FC_1_5
Caption: Click here for additional data file
Genes (24): RERE CEP55 GTPBP8 MRPL52 SNRPC SDR39U1 TUBA4A TRIAP1 HMGN1 KGD4 NCEH1 FBXO28 EI24 SLC9A6 NFE2 CDIPT TTC13 TMEM63A ITGA6 DERL3 PARP16 RARS2 STYX GTPBP2

Column: Table2.XLSX-HL-60_3h-Differentially_modulated_proteome_in_HL-60_cells_treated_with_CIGB-300_peptide_during_3_h_respect_to_non-treated_cells_p-value_0_05_and_FC_1_5
Caption: Click here for additional data file
Genes (82): SNX18 WDR77 ATP1A2 MED17 ATP2A1 ASS1 PLEKHG4 FANCB TUBGCP5 IPO13 ST14 NDUFC1 TTN C2CD2L PSTPIP2 NSMCE1 HMBOX1 EXOC3 TMEM87A SYNJ1 SEC13 ATRIP LCMT1 SMAD1 ICMT LRRK1 GPX1 NOTCH1 SLC25A15 NDUFA13 TAPT1 PYCR3 VPS8 ADNP2 NDUFAF1 NIPSNAP2 SBDS MRPL42 SLC25A20 EIF4G3 TSPAN14 ULK3 PIH1D1 MDP1 MARF1 TPST2 TPM3 LIX1L MRPL52 TBC1D13 SAP130 TPM1 MOCS2 REXO1 NQO1 RCN2 MPHOSPH8 OSBPL1A PDPR SF1 MOB4 IFT56 MTRF1 DCTN3 C1GALT1 CITED2 YOD1 TAF1B TRMT112 TOMM5 CDK5RAP2 NCAPD3 DCAF8 INTS9 PRR12 GTF2A2 CD53 ARMC8 TAF5 PLPPR3 FIG4 SMN1

Column: Table2.XLSX-OCI-AML3_30min-Differentially_modulated_proteome_in_OCI-AML3_cells_treated_with_CIGB-300_peptide_during_30_min_respect_to_non-treated_cells_p-value_0_05_and_FC_1_5
Caption: Click here for additional data file
Genes (69): GNB2 ALKBH3 PNPLA4 SH2B1 FADD TRIM32 DHRS1 P2RX4 AFF4 OVCA2 C5orf22 GUK1 SPTBN5 DNAJA1 ANAPC10 HAAO DCTPP1 PDIA6 EEF1AKMT2 RPS15 RCN2 NUDT4 RBL2 LRFN1 HOXA10 TK2 ARLN EGR1 STMN1 PTP4A2 RPP30 GORASP2 RAC1 ARFIP2 ABHD5 GRWD1 ESYT1 MYO5C CD53 E2F4 CHPT1 STMN2 NCOA6 ZC3H15 JAK1 ZYX IVNS1ABP CASP7 TDRD15 CDC42SE2 NDUFC1 ARSD SEMA4D PPP1R3D ERLEC1 MAX TMED4 MRPL34 P2RY8 TANK TOR1A CLNS1A MYSM1 QTRT2 MAPK14 ACCS CCR1 KCTD9 AAGAB

Column: Table2.XLSX-OCI-AML3_3_h-Differentially_modulated_proteome_in_OCI-AML3_cells_treated_with_CIGB-300_peptide_during_3_h_respect_to_non-treated_cells_p-value_0_05_and_FC_1_5
Caption: Click here for additional data file
Genes (55): SLC39A7 EIF3J HABP2 GORASP2 TNFSF9 DNAJC25 IRF3 HDDC3 VPS13A GSTCD NEDD4L NKAPD1 OARD1 COTL1 C3 STAT5A SH3PXD2B DTX3L MARCKS VCAN MRPS16 KLHL11 PARP2 TPM3 CCND3 MTPN CD151 NFIC ZC3H8 PTEN DCTPP1 BAK1 TIMM17A GNG7 LIN54 MLKL NFKBIL1 MGMT SMYD5 PLPP6 GPS1 ZC3H6 GCLM OGFOD2 MFNG METAP1 RTTN HMGN1 FPGS LIMK1 RAC1 L3HYPDH GSDMD NOL4L MYG1
